Paper: PMC11331237
Gene lists read by software from the paper's tables and supplementary files (Rummagene). Names were converted to human gene symbols, whatever the organism studied; row order is not kept.

Column: main.nxml-Table_1-Gene; main.nxml-Table_3-Gene
Genes (11): NFKB2, CTLA4, PALB2, ELANE, POLE, TNFRSF13B, MCM4, PIK3CD, MSH6, SH2D1A, STAT1

Column: mmc3.xlsx-Sheet1-Tumor_susceptibility_Immunodeficiency-associated_gene
Genes (16): CORO1A, STK4, AK2, ITK, NHEJ1, SH2D1A, PRKDC, DCLRE1C, TAP1, RHOH, RAG1, LIG4, RAG2, TAPBP, TAP2, TNFRSF4

Column: mmc3.xlsx-Sheet1-Unnamed_1
Genes (16): LIG1, POLE, NBN, CTPS1, RNF168, ATM, MCM4, CTC1, STN1, POLD1, DOCK8, POLE2, POLD2, MRE11, B2M, BLM

Column: mmc3.xlsx-Sheet1-Unnamed_2
Genes (14): WAS, PMS2, HELLS, CD81, CDCA7, ZBTB24, TBX1, STAT3, CD19, DNMT3B, FOXN1, CARD11, FCGR3A, MYSM1

Column: mmc3.xlsx-Sheet1-Unnamed_3
Genes (15): NFKB1, TNFRSF13B, PIK3R1, IRF2BP2, CR2, TNFSF12, MOGS, MS4A1, TNFRSF13C, IKZF1, UNG, PIK3CD, INO80, AICDA, MSH6

Column: mmc3.xlsx-Sheet1-Unnamed_4
Genes (14): NFKB2, SRP72, PARN, TINF2, RTEL1, NOP10, WRAP53, PTEN, TERT, DKC1, DCLRE1B, NHP2, TPP1, ACD

Column: mmc3.xlsx-Sheet1-Unnamed_5
Genes (15): FANCM, FANCE, SAMD9, FANCC, ERCC4, FANCB, FANCF, FANCL, FANCI, PALB2, FANCA, SAMD9L, SLX4, FANCD2, UBE2T

Column: mmc3.xlsx-Sheet1-Unnamed_6
Genes (15): BRCA2, STX11, RAD51C, CTLA4, BRCA1, XRCC2, RFWD3, FOXP3, RAD51, FAAP24, STXBP2, MAD2L2, PRF1, UNC13D, FANCG

Column: mmc3.xlsx-Sheet1-Unnamed_7
Genes (15): ITCH, CASP8, AIRE, ZAP70, LRBA, NFAT5, CASP10, JAK1, FADD, FAS, FASLG, IL10RB, TPP2, PEPD, IL10RA

Column: mmc3.xlsx-Sheet1-Unnamed_8
Genes (15): CXCR4, TMC6, RORC, VPS45, CARMIL2, SMARCD2, GFI1, GATA2, TET2, TMC8, PRKCD, ELANE, RASGRP1, MAGT1, HAX1

Column: mmc3.xlsx-Sheet1-Unnamed_9
Genes (15): NLRC4, NLRP3, HAVCR2, CD27, IL17F, IL17RA, STAT1, NRAS, TRAF3IP2, KRAS, NLRP1, CD70, NLRP12, IL17RC, CIB1
